Gene lists read by software from the paper's tables and supplementary files (Rummagene). Names were converted to human gene symbols, whatever the organism studied; row order is not kept.

Genes (14): ITPR1, LRP5, LCN2, MPG, COL6A2, NHERF1, ENPP1, CYP27B1, CYP24A1, COL1A1, VDR, OCRL, PHEX, CLCN5
Column: elife-52709-supp6.docx-0-Gene
Caption: values were normalized to the cyclophilin A mRNA level. Primer sequences are listed in **Supplementary file 6**  The qRT-PCR primer lists

Paper: PMC7145417
